Paper: PMC11620327
Source: Rummagene, which extracts columns of genes from supplementary tables. Genes are given as human symbols even where the study used another organism, and not in the table's order.

Column: aln-142-052-s001.pdf-39-COL19A1
Genes (54): ABCC8, ACTR3B, ADCY1, ADCY8, AHR, ALOX5, BTRC, CAV1, CDH23, CYCS, DLX5, DOCK4, EGR2, GATA3, HLA-DMB, HLA-DQA1, HLA-DRB5, INHBA, KCNMA1, KIF5B, LHX3, LYPD2, MDK, MYBL1, MYO7A, NOS3, NPR2, NR4A3, NRP1, OGN, PAX5, PBX3, PDE2A, PLXNA4, PRKDC, PTK2, RTKN2, SGK3, SIT1, SORBS3, SOX4, SPI1, SPTAN1, TLE1, TLR4, TNFRSF21, TRAF6, TREM2, TRPA1, TSG101, VTA1, YWHAZ, ZEB1, ZFPM2

Column: aln-142-052-s001.pdf-39-HLA-DQB1
Genes (54): ADAM28, ADRA2A, ALOX5, APLNR, BLNK, CALML3, CASP7, CAV1, CD36, CDKN1A, CRH, CRTAC1, CXCR5, DBNL, DST, EPO, FXYD6, GAS2, GLP1R, GPR146, GSN, IKBKB, IL6, ITGA8, KLC2, KLF9, LCN2, LMX1B, LY86, LYN, MAPK8, MET, NFIB, NOS3, PAPPA, PARD3, PAX6, PDGFA, PITX3, PLEC, QKI, SERPINE1, SFRP1, SFTPC, SPTAN1, ST6GALNAC4, STMN2, TERF1, TGFBR1, TLR4, TNF, TRIB1, TSG101, VEGFA

Column: aln-142-052-s001.pdf-40-CD5
Genes (51): ACTN1, ASCL1, ATP6V0C, BBS4, BCL11B, BUB1B, CALM1, CD27, CDH5, CDR2, CREBBP, CSNK2A2, CSPG4, CTTN, CYP19A1, DRD2, EDNRB, ERBB3, ERH, FBN1, FERMT2, FES, FGF7, FOXF1, FOXO1, GJB6, HBQ1, HMGA2, IFI27L2, ITGBL1, LRP6, MAPK3, MDM2, MMP14, MYO1E, NAA30, NELL2, NFKBIA, NTF3, PARD6A, PCDH9, PCSK6, PXN, RBPMS2, RTN1, RUBCNL, SCEL, SHISA2, SNRPF, TBC1D4, THSD1

Column: aln-142-052-s001.pdf-40-FLI1
Genes (50): ADGRG1, AKT1, ALKBH1, BHLHE41, CDKN1B, CEBPE, CUX2, CX3CL1, DLEU7, DLGAP5, EDNRB, EXOC3L1, FERMT2, FES, GABRA5, GABRB3, GAS6, HDAC7, IGF1, IRF8, KATNB1, LAMP1, MDM2, MEIS2, NDFIP2, NHERF2, OTX2, PAX9, PLCG2, PML, PSEN1, RAB27A, RELA, RGCC, RILPL1, RORA, RUBCNL, SCUBE2, SEMA7A, SIAH1, SMAD3, TCL1A, THSD1, TM6SF1, TNFRSF17, TPT1, TRPV4, TUBA1A, UBC, ZP2

Column: aln-142-052-s001.pdf-41-MAPT
Genes (54): ATP5F1A, BACE2, BMP2, CA4, CBS, CDC6, CDH20, CLIC6, CRHR1, CYYR1, DSC3, DSG3, EDN3, ETS2, GATA5, GATA6, HGS, ICAM1, ITCH, KCNE1, KCNN4, LDLR, MAP3K7CL, MAPK1, NAA20, NCOA3, NDEL1, NGFR, NOTCH3, ONECUT2, PCGF2, PICK1, PKNOX1, PLAUR, PMAIP1, PRKCA, RAB31, RASIP1, RIPK4, RPS6KB1, S100B, SERPINB5, SNRPB, SNRPD2, SNRPD3, SOX18, SRC, TCF3, TCF4, TGFB1, TIMP3, TSHZ2, TSHZ3, VPREB3

Column: aln-142-052-s001.pdf-41-CCL15
Genes (53): ADNP, AFG3L2, AKT2, B9D1, BCL2, BCL2L1, BECN1, BPI, CACNA1A, CCL23, CCR10, CD40, CD79A, CHODL, CST3, DERL3, DSCAM, FHOD3, FLRT3, FOSB, GIT1, GRIK5, HGS, HID1, HOMER3, ICAM1, ITCH, JAG1, KCNE1, LBP, MAPK12, MBP, NPC1, OLIG1, PDE9A, PDGFB, PFKL, PIM3, PLCB1, PMAIP1, POU2F2, PRKCA, PVALB, RAB27B, RCAN1, RUNX1, SLC7A10, SMAD7, STAT3, TTC3, TYROBP, YES1, ZNF521
